Paper: PMC6949022
Gene lists read by software from the paper's tables and supplementary files (Rummagene). Names were converted to human gene symbols, whatever the organism studied; row order is not kept.

Column: kncl-10-01-1685246.nxml--Gene
Caption: in therapeutic use. The evidence and implications of some of these are highlighted in **Table 1**  Other genetic interactions with FANCM deficiencyBRCA1RAD52XPFWEE1BLMFANCD2, FANCC, other FANC genesPARP1
Genes (6): BLM BRCA1 ERCC4 PARP1 RAD52 WEE1
